Paper: PMC11660328
Source: Rummagene, which extracts columns of genes from supplementary tables. Genes are given as human symbols even where the study used another organism, and not in the table's order.

Column: jitc-12-12-s003.xlsx-Sheet1-Supplementary_table_2
Genes (291): PRICKLE1, CXCL8, TRPC4, SLC39A14, SLC25A13, CCNA2, PTGER4, SEPTIN8, HMGA2, TMEM132A, CLDN12, RASL10B, TFPI, SERPINB2, CTSS, CAV1, ETV4, TMEM50A, KIF11, C1R, TMEM119, PDIA4, SPATA13, NPAS2, SEMA7A, MEST, CDCP1, NCEH1, GSN, GDF15, PTX3, SH3RF2, SOD2, KIF26B, FLT1, HSPB6, CD274, SQOR, AHR, MYCT1, SCUBE3, ICAM1, SLC16A2, CXCL1, CLDN11, ITGBL1, TRAF3IP2, PCLAF, CAB39, ISLR, TRIM37, TBC1D2, MFAP4, TMEM51, SORBS2, GCH1, HDAC9, TNFAIP3, LZTS1, NPTXR, LRRC15, CRIM1, STEAP1, RGMB, RNF19B, NUAK1, KLF4, PPP1R14A, DYSF, TNC, PLOD2, RGS3, MN1, RNF145, SH3BP2, CORO2B, CCNB1, POU2F2, NTN4, TMEM123, FBLN2, DRAM1, LRIG1, SPSB1, PLSCR1, MAP1A, SDC1, AMPD3, MBOAT1, C1QTNF1, CSPG4, SLC43A3, MAFF, STX1B, IL16, ZC3H12A, ANK2, THBS3, ZNF703, TPM3, C3, PSME2, FOS, TMEM165, AGPAT5, GBP2, CD82, CXCL5, C1QTNF3, SMAD3, SPEG, TMEM158, CXCL6, CXCL2, INSIG1, LRRC32, ATP10A, SERPINE1, MEIS1, PHKB, FLOT1, SMAD7, THBS1, SNRPG, BIRC3, TCIM, ACO1, BICC1, ADGRA2, HDGF, IL1B, MT2A, VCAM1, IL1A, UXS1, CEP55, NT5E, KLF3, CFL2, EPS8L2, PODN, MATN2, DPP4, CD58, TFPI2, HBEGF, GASK1B, EFNB1, PIK3C2B, AKR1B1, F3, MAGEA1, HSP90B1, CXCL3, SNAPC1, PCDH1, KRT18, GBE1, SYT1, C1S, IRAK3, NFKBIZ, HMCN1, PLXDC1, SKA2, BEX1, MMP9, ERRFI1, ZWINT, NXN, TRPV2, PDCD5, OLFML3, SLC13A5, ISOC1, ADAP1, NPR3, CRABP2, CTSK, SINHCAF, CDKN1A, CUEDC1, PDGFRB, MUC1, MFRP, IRAK2, BMPER, IFIH1, SCN9A, CDK1, EMP1, ATP13A3, BTG3, CD248, PKDCC, VDR, ASAP3, KRT8, PTK7, ST6GAL2, BIRC2, POLH, DES, TNFRSF11B, OLFML2B, SLC7A2, OLFML2A, TRIM16, SOX12, OSBPL10, TNS2, ZNF503, MGST1, COL4A5, TNIP1, RCAN1, LACC1, SLC4A11, SLC11A2, NFKBIA, SCN2A, PRR11, CCL2, BUB1, MAD2L1, BCAM, MEGF6, DNAJB9, PLXDC2, AKNA, KIF15, PLK2, ZCCHC24, SYNPO, DTX4, PCDHGA10, PTTG1, IL32, ADAM33, CACNA1H, TRIB2, RRM2, SCG5, GLI1, PTPN3, HSP90AB1, NCOA7, B4GALT1, HECW2, PKIG, EVC, UGDH, CTSC, MAL2, TMEM38B, UTP11, RIPK2, LPXN, GSAP, SCARF2, NABP1, NUAK2, TKFC, LDHA, SYTL2, ALDH1A3, CLDN1, TIMP3, VEGFC, GPC1, CDK15, GJA1, DCN, F2RL1, FBXL7, MYOCD, ABI3BP, PLXND1, BAIAP2L1, PALM, NFE2L3, BHLHE40, FGF2, ARL4C, CAVIN1, SPOCD1, FOSB, OCIAD2, LIF, TFAM, PPIF
